Paper: PMC9269125
Gene lists read by software from the paper's tables and supplementary files (Rummagene). Names were converted to human gene symbols, whatever the organism studied; row order is not kept.

Column: plants-11-01637.nxml--Protein_Target
Caption: reasonable average docking score that covered the most active compounds for each protein target (**Table 3**)  The docking cut-off score of active phytochemicals for each protein target. The score is given in parentheses and expressed as kcal mol−1Regulation of insulin secretion and/or sensitivityDPP4FFAR1HSD11B1INSRPTPN9RBP4Regulation of glucose metabolismAKR1B1AMY2AGCKMGAMPDK2PYGLRegulation of lipid metabolismNR5A2PPARAPPARDPPARGRXPRA
Genes (16): PPARD, MGAM, INSR, PPARG, NR5A2, AKR1B1, GCK, FFAR1, PYGL, AMY2A, RBP4, PPARA, PTPN9, DPP4, PDK2, HSD11B1
